Paper: PMC9668707
Source: Rummagene, which extracts columns of genes from supplementary tables. Genes are given as human symbols even where the study used another organism, and not in the table's order.

Column: 10103_2022_Article_3654.nxml--Primer_name
Caption: To determine the DEGs in 53**2**  DEGs based on RNA-seq resultsCSF2CXCL8CXCL6CCL7CXCL5CCL2CXCL3CXCL2CCND2CCNB2CCNA2RIPK3
Genes (5): CXCL8, CXCL6, GAPDH, CXCL5, CSF2

Column: 10103_2022_Article_3654.nxml--Gene_symbol
Caption: To determine the DEGs in 53**2**  DEGs based on RNA-seq resultsCSF2CXCL8CXCL6CCL7CXCL5CCL2CXCL3CXCL2CCND2CCNB2CCNA2RIPK3
Genes (12): CXCL5, CXCL3, CCL7, CSF2, CXCL2, RIPK3, CCND2, CXCL6, CCNA2, CCNB2, CCL2, CXCL8
